Source: Rummagene, which extracts columns of genes from supplementary tables. Genes are given as human symbols even where the study used another organism, and not in the table's order.

Genes (2140): CSE1L, MFHAS1, CDHR1, ERO1A, CACNA1G, MYL6B, CLIP1, GREM2, MCTP2, TUBA4A, MCM8, CPM, LMNB1, GABRA3, CTTNBP2NL, PTGER2, NELL2, SCCPDH, LEFTY2, EPHA5, SLC38A1, GATA6, BCO1, DOK2, PPP1R14A, FMO5, RBM14-RBM4, FXYD5, ERCC6L, BRCA2, D2HGDH, TNS2, ALDH3A2, CDC42SE2, GNG4, TMPO, LDHB, CAPG, ARHGEF26, BTBD6, NIPAL1, SARDH, SWAP70, ARHGAP9, STC2, C7orf57, TMEM35B, DIPK1A, FAM162B, PLEKHO2, TMEM26, TPBG, MAPK6, OSMR, TMOD1, ANXA9, IL15, ACP3, CDK2, MCOLN3, HK2, PLEKHF1, KIF16B, RFX5, RPS6KA5, PALMD, TM7SF3, BTBD3, HMCES, H4C2, RNASEH2A, PRR15, ADAP2, IGSF3, NCAPG, MNS1, ABCC9, PHC1, SFXN3, S100A13, RTN4R, FMNL1, PSMG1, KNTC1, SYTL3, ARHGEF1, SFPQ, PAQR3, TFPI, SPSB2, GDF7, OIP5, SP110, MYD88, GINS4, GCNT3, MFSD2A, CCDC149, BTN3A2, NEURL1B, SRI, FGF7, ACSL4, ENG, POC1B, DCBLD2, BCL2L10, REPS2, H3C8, GABRE, ERN1, FIGNL1, H2AC8, SLC29A4, SKA3, NUDT10, PREX1, SBDS, HPGDS, ADAMTS1, NLGN1, GPX1, GRIA1, PRRG1, CD68, MMAA, CCDC14, ITPR2, KIF20B, SELENOK, SYT11, HAVCR2, BDKRB2, SLC16A9, H4C12, RFK, MTCL1, AURKB, RPL39L, SLC18B1, CSTB, SESTD1, STMN1, SMOX, ALPL, LEF1, ULBP3, CARS2, COL3A1, NLRC5, DUSP15, TOB1, GPR137C, NGEF, CDK1, ASPM, PTGDR, SKAP2, FAM3C, ENC1, ELK1, SPECC1, DAXX, TSHZ2, ORC1, HASPIN, JPH1, SH3BGR, FH, EFCAB13, LDHA, ALDH18A1, TRIP13, LRATD2, THSD7A, CYRIA, FGFR3, H1-1, EZH2, DNM1, RCOR2, SLK, RFFL, KAZALD1, POLQ, TYMP, GINS1, HDAC7, TTC39A, DDIAS, PRKG2, POLE2, LIMA1, PTGER3, CMC1, HOXA11, PLEKHG4B, SEPHS2, TYMS, TIMP3, HOPX, ENTPD5, MAP7, CASP4, IFRD1, DGKH, IGSF11, SLC16A7, DUSP3, CDCA4, DIO2, HMGCS1, ADCY1, FANCL, ECE1, B4GALNT1, H1-5, CRISP3, HSPB2, NDC1, CEP55, OLFM2, LAMB1, P3H2, ZNF428, H3C10, ZNF589, CTNNA2, KIF24, CCDC136, SIDT2, EMILIN2, BLM, CHRNA3, PRLR, TPRG1L, VSTM4, FAM13B, FNDC5, MYBL2, KIF20A, CTSB, BEND5, B4GALNT4, ANKRD29, DENND2A, ZNF714, ST3GAL1, PAICS, PGRMC1, ELFN1, ABCA8, LIN9, ZEB1, SYNE2, AZIN2, NCAPG2, H3C6, KRT7, ITGA8, SERPINE1, SLC25A5, MUC13, FLT1, PSMB10, TRAF3IP2, MAP3K8, SACS, DPYSL4, SIPA1L1, PDGFA, CNTNAP3, BABAM2, ELOVL7, H2AX, SULT1A1, RILP, GJB6, PHLDB2, WDHD1, SLC31A2, ACBD7, SRSF1, PRUNE2, ZNF90, ZNF177, TMEM106C, MELK, SPA17, SPC25, RPRM, CCDC74B, BEX2, ARHGEF40, ACVR1B, SLC15A1, MRPS18A, TMSB15B, ANKRD50, SLC22A17, MAP3K20, SLIT3, ZSCAN2, TMEM120A, ANXA2, PABPN1, CLDN10, GPRC5B, CDC14A, SORBS2, SMC2, SH2D1B, CCNB2, KCNK3, FAAH2, SIPA1L2, SHMT1, ATP8B4, HAP1, CAMKK1, GABRA2, H1-0, WFDC1, NME4, IRX3, DRAXIN, GINS2, SHC2, KLRC4-KLRK1, ALDH5A1, ZCCHC12, E2F8, DMTN, TTPAL, GJB2, TGFBR2, LGALS3, TK1, NINL, FAM167B, H1-2, AEN, CD247, CKAP2, DAGLB, NRIP1, C5orf34, SNX9, ZNF282, PACSIN3, FAM111A, MT1E, SLC6A12, STRADB, IFI16, GJA4, CACHD1, RPS6KA6, IL36R, LINGO2, NEK2, TRAPPC10, RBM24, APBB1IP, REXO5, TUBB2B, TMEM98, TCEAL5, PSTPIP1, RGS16, PPP2R2C, VAT1, SYNE3, TCEAL4, CLSPN, FAM184A, LEPROT, IDO1, PRR15L, S100A16, EVI2B, CENPU, CHRD, PARPBP, FIRRM, JOSD2, KLF6, B3GNT2, ABCC3, ARHGEF28, FNDC1, PIF1, TNNC1, BBLN, TRIM47, CDCA7, NAP1L3, CREBL2, SERPINB9, ST8SIA2, EMP3, FGL2, MYO1G, ITPKC, C19orf33, FBXO5, AIMP1, CCDC8, ADCYAP1R1, CIART, PSIP1, CEP43, FAM124B, UBE2L6, OAF, FKBP5, CYSLTR1, MTHFD2, PTPN6, HAS2, ZNF786, IL2RB, FANCD2, PKHD1L1, C2orf15, ISYNA1, EMP1, GRN, CCNB1, MKI67, C2CD4A, HSD3B7, CXCL14, TTC39C, PC, PTTG1, DNAH6, SLFN12L, TTC3, EXO1, GPRASP1, TOMM34, SYT14, VTCN1, ARHGAP24, RCN2, MAPK3, CSRNP3, PAPLN, CCDC138, DACT1, CKS1B, H2AC12, H4C1, GADD45A, TLR3, KCNIP4, ASAH1, CFD, SCRN2, SLC25A15, SPN, RNASEL, NDRG2, DDIT4L, GAB2, DDX11, DSTN, RIBC2, TCERG1, KLK2, SEC62, SKP2, TUT7, TLCD4, PCLAF, TCAF1, UBE2W, RBCK1, GLA, CDKL2, GALNT15, DPYD, HEXB, XRCC2, FXYD6, CDC25A, NCAM1, MPC1, HMGN2, H4C13, TAS2R10, JARID2, HKDC1, PBK, CARD6, PELI1, DPYSL2, LRRC45, PARP2, GASK1B, CYGB, ZNF74, LYPD3, RAP1B, EDNRB, SCD5, DOCK2, EIF4E3, GRB7, BLOC1S5, MCM3, PLCD1, CST7, TEX10, PAEP, ZNF300, ARSL, KCNAB3, CDC45, HAUS1, RLN2, EGFL6, ADAM9, NES, EDIL3, RRBP1, ABCC8, CX3CR1, WNT11, E2F1, CDYL2, ATP6V0E1, CGNL1, CLEC4E, ELF4, IGF2BP2, SLC12A2, TMEM245, KLHL23, PGD, HNRNPAB, MT1M, KIF2C, FADS2, GTSE1, ZCCHC2, ENDOD1, SLC40A1, RAD51, EPHX2, SELENOM, OGFOD1, NUCKS1, INPP5F, CST3, ARAP2, ATP23, SRPX, GRK3, PLN, LAT2, H2BC5, CHST11, IL6ST, RXFP1, HAL, REC8, ME1, ASRGL1, COCH, SLC1A5, ITGA3, HIC1, TCF3, DTYMK, NRG2, CCNA2, TMEM154, PRKDC, ZNF93, SPIN1, FLVCR2, MTARC2, FAM110C, DSN1, HES6, LCP2, PLAGL1, PPP3CC, ITGAD, ADAM8, STARD5, PAGE4, PLEK, PLA2G15, MYZAP, ARHGEF38, CCL4, STRIP2, H2AC11, CADM1, NDRG1, SYT13, KIF7, ZNF625, FANCA, CHEK1, FERMT3, HNF1B, CALML4, SAMHD1, H4C6, CEP131, CDKN2B, CEP70, CSF2RA, TRMT9B, P2RY1, HELZ, RUNX3, NREP, SNX21, DEPTOR, TMEM43, EDNRA, SERPING1, PLIN2, DNAJB9, CBLC, CCDC170, FBN2, FCHO2, H2BC12, SLC2A11, PACC1, TCEAL1, SPTSSB, ECI2, SMPD1, BIRC5, SV2C, ANK3, UBASH3B, EEA1, PLAAT4, CCR1, AVIL, DRAM1, ITGA6, GPD1L, ZNF730, MELTF, CORO1C, TGFA, SGO2, CCDC74A, ZNF594, B4GALNT3, SYNPO2, SLF1, LCLAT1, TTK, ITPRID2, PTCH2, CCN4, PTN, H3C11, ELOVL1, SLC35F6, EPHB3, LYPD6, CHRAC1, PTPRM, NCAPD3, DYNLT3, CCNF, ERICH5, PTPRK, LMNB2, GJC1, CDC20, HELLS, FAM13C, CRISPLD2, EMCN, IER3, SLC16A3, SPTLC3, SEZ6L2, ZNF711, FAM234B, MMS22L, GCLC, PHACTR2, LAMP5, HAND2, SYNDIG1, MACF1, STARD4, PCDH20, INSR, RGS7BP, GLRB, KCNK1, PCDH17, HACD3, CAMK4, MFAP5, H3C14, STK38, GHR, LMO7, SLA2, FZD2, RAD54L2, ADAM22, SCARA5, H2AC4, ENPEP, PNPLA8, MRC2, DRC11, H4C16, SAPCD2, CYP4X1, DNAJC9, C2CD4B, TARBP1, CBX2, CDT1, TRAM1, RASSF8, MMP19, A2M, TACC3, EFNB3, NETO2, STIL, PFKFB4, NRCAM, PLCB2, PDS5B, AUNIP, SERPINA3, SFRP1, RPH3AL, SECISBP2L, ATP11A, ACADL, DUT, ZNF516, PAG1, AHCY, MGARP, CLEC3B, H2AC16, TSPAN12, TMEM120B, RAB21, TSPAN8, CCND1, SLC22A23, JAK3, HS6ST1, NEU1, UCHL1, CYP4B1, KL, ZNF793, ADGRE5, GPRC5C, C4BPA, CORO1A, XXYLT1, STXBP5L, FOLH1, ZNF888, ARHGAP11A, ERVMER34-1, MITF, C8orf33, NPDC1, EML5, H4C8, OPTN, TMEM44, ARHGAP45, PDE5A, NCAPH, RASEF, TGIF2, ARID5B, LOXL1, IGF1, PDGFRL, FANCG, SOAT1, APLP2, H2AC14, GALNT4, UBE2T, RIMS1, COL8A1, LBP, FLT3LG, CTNNB1, DACT2, RIOK3, PLA2G12A, ADRA2A, NAA20, LRP3, GPR160, MEST, IRAG2, NNMT, ATP8B3, IFT27, LRP12, HADH, PLCH1, RAPGEF5, ANKRD45, LHFPL2, SLC2A9, RMI2, MT2A, SLC25A1, GPX3, GBP2, CENPH, ACTRT3, WDFY3, DIAPH3, GNPTAB, SASH1, CCDC18, ORC6, CLU, GPR108, C2, DHRS3, PCBP4, ZC3HAV1, C21orf58, ID3, CEP128, PNMA8A, CHGA, CCDC150, ITGB3BP, NPR1, KDM1A, ESR1, PBX3, TMEM97, STYK1, PHF11, ZWINT, RIPOR2, ABTB3, TMEM140, SEMA4D, RFC5, BRI3BP, MUC20, B3GNT3, TLE2, FRRS1L, EYA2, SPTSSA, CYBRD1, BEX1, MSN, RETREG1, TMEM215, NAMPT, ATP6V0A1, TMIGD2, CYP3A5, APOD, MYOCD, BCO2, ADGRB2, CDH24, FOXP1, KIF18A, C1R, KIFC1, PLAAT5, VEPH1, TLR4, PRIM1, UNC5CL, DMRTA1, MND1, NKD1, GPM6B, MAFK, FXYD3, PCDH10, DLG3, RAC3, ARL15, GDF11, MASP1, RNF144A, TBX3, PLA1A, SDCBP2, TMED5, PLCG1, TMEM165, KBTBD7, AARS2, ERMN, ANKRD33B, MGST3, MPPED2, KIF14, TCEAL7, ECT2, DPH3, H3C13, USP25, MGAT4A, TXK, H2BC9, DERA, H1-4, ATP6V1A, TCF19, CENPK, DDI2, KIF12, ITGA1, KIAA0513, ABI2, DPY19L1, PARVG, EPAS1, SNX10, RAB11FIP1, EFEMP1, CCDC71L, ETHE1, NEDD9, EDN3, C3, SGCD, H2AC25, SNTB1, IL1R2, ARHGAP35, LSM5, SEC14L6, LEPR, STAP1, RGS7, CDCA7L, ADAM12, AMOT, RASAL3, PGCKA1, HMGN1, SLCO4A1, B3GNT7, DYNC1I1, MED13L, SLC35F2, FAM227A, FGR, ITGB7, SLC9D1, CDH13, TSPYL5, RUNX1, TMEM125, CD320, MT1G, ZNF114, PXYLP1, FAM20A, HHIP, CRY2, TMEM127, HIBCH, KRCC1, GALNT5, MALL, HNRNPA0, MDK, TSPAN33, INPP4B, ORMDL2, PLEKHM1, SACK1D, SLC60A1, DHRS11, ATP6V0E2, TC2N, CDCA3, SYCP2, STAT4, CDKN3, CSF1R, DNAH14, RAB40B, GPR176, STXBP1, RNF19A, SORCS1, UBE2C, PIK3R3, DEK, P2RY14, IP6K3, CADPS, PLEKHA1, ABI3BP, SLC47A1, EPHX1, NUF2, ARPC2, TMEFF1, HSPB6, MAD2L1, VPS41, TRIP10, UAP1, BMPR1B, LTC4S, GUCY1B1, C12orf75, EGFLAM, MGST1, PCNA, LPAR3, PROM2, ADAM23, SFT2D2, MAOB, H2AZ1, STX18, MTMR11, CRYAB, G0S2, ZCCHC14, MSI2, CYP26A1, TBC1D32, AGMAT, DEPP1, LIMK2, RAC2, RORC, HNRNPH1, FCER1G, PLK4, TRIOBP, APOE, DSCC1, KIAA1210, H3C7, LAMB3, TGFB2, LGMN, PTDSS1, NCAPD2, IL33, PLCB1, IDO2, PTK7, CBLB, ARHGEF6, ST6GALNAC6, FANCI, ANTXR2, MMP16, MMP11, H2AC13, PLGRKT, PLCG2, FKBP9, CHTF18, KCNMB4, DNMT1, KLHL13, ABHD4, BHMT2, RCC2, SLPI, H2AC21, KIF4A, H4C5, NRG1, CITED2, APOL2, DHFR, ARHGAP26, DOCK8, TMTC1, RFC4, HCST, AOX1, DOCK10, TIPIN, ARSJ, GCSH, SMO, GPRASP2, PIP5KL1, VMAC, MFAP2, SHCBP1, SPRY1, LRRC17, ELL2, ZCCHC18, ADGRL4, H2BC13, ZBTB8B, ZNF138, PRICKLE1, SLC8A1, NLGN3, EOMES, REXO2, ARRDC4, RRAS, PIK3R1, DKK3, FAM149A, GZMA, SPOCK1, PTPRN2, IKZF2, NKG7, NDUFC2, BRCA1, TMPRSS4, PRF1, BAG3, UHRF1, S100A4, CCL21, ARMH4, CNPPD1, MYH11, ACADSB, HES4, FASLG, PDGFC, ANGPTL1, MTHFD1, TBCK, AFF2, TRIM22, FGF13, FAM89A, GFPT2, CD55, SNRNP70, MAMDC2, SLFN12, HACD4, SVIL, MTARC1, RALGPS2, LPIN3, FGF9, RAVER2, TCEAL3, GALNT17, CKAP5, PCDH7, PRR11, IL31RA, CCDC34, ARHGAP11B, SHISA3, ERP27, SMPDL3A, APOL6, RNASE4, SLC30A2, DONSON, SOD3, SELPLG, EPB41L2, DTL, LYPLAL1, SEMA3G, NCAM2, SFMBT2, TRIB2, FAM111B, PHAF1, CLIC5, KIF15, MEAK7, MSH2, SLC33A2, H2BC14, TTC22, HOXB4, TPX2, EXTL2, KIF22, FLNC, ARRDC2, PLOD1, UTRN, SNAP91, MIB2, ST6GALNAC5, PRSS12, TNFRSF19, PJVK, MEIS1, DNAI7, RHOG, TRIM6, PTPN7, MLLT3, PRR16, VASH2, CFL2, EPHA7, PTPRU, FAH, VAT1L, GAS2L3, MACROD1, MAOA, TBC1D2, MPZL3, CNTLN, PCGF1, METTL21A, IRF5, MFGE8, MCM10, H2BC11, PPFIBP2, UCN2, KIF26B, CORO2A, PRKAR1B, MYL9, PABPC1L, KLRC3, H3C3, ACKR1, DBP, ARHGAP29, TSPAN15, LAMC1, CIT, IRF1, MAP1LC3B, PCP2, DES, GKAP1, PHLDA3, C5, PRKACB, CRACR2A, GABARAPL1, COL16A1, ZNF35, PIGW, ZNF483, ADIRF, DNMBP, CEP78, FCGBP, PAFAH2, GLRX5, CD300A, KAT14, RRM2, MISP, CD7, VWDE, TRO, CIP2A, CENPX, NEMP1, IQCC, WDR90, SLC27A6, OBSCN, SLC44A1, VSIR, IFI35, STAT5B, NIBAN2, CENPF, SERINC3, HOXA10, LMO2, TNS1, DMGDH, ALDH1B1, SLC26A7, HLTF, CA8, SGSM1, REEP5, UQCC2, ROBO2, C1orf21, TIMCC, SNX29, IGFBP2, RBBP7, HEYL, ZNF732, TMC8, HPSE, NUDT21, SIK2, PHYHIPL, SLC39A8, SERTAD1, C3orf18, NEIL3, MSX2, LRRC20, CAP2, COL23A1, KLRC1, ANG, MASTL, H3C2, ZNF713, TYROBP, RAB11A, PLAC9, TBC1D8, DUSP22, F2RL1, TSPO, RIN2, RASAL1, ITGAL, USP27X, GPC2, POMK, DNMT3A, ZWILCH, ABLIM3, BCL6, SPSB1, VEGFC, PLPP2, CEP126, CHD3, GNG11, SOX17, MAP2K6, MAP1A, GOLGA6L9, GNLY, PDE9A, ZNF280C, PABPC4L, TOM1, CCT6B, KREMEN1, KLRC2, THBS2, WDR76, CCNE1, AQP3, SGK3, HTATIP2, DEPDC1, CREB3L4, LAPTM5, EDAR, FERMT2, H2AC18, CHST2, GPR174, PPARGC1A, SFRP4, TGFBR3, MCM7, SLC39A13, IRS2, SHROOM4, CRISP2, POLD1, IMPA2, SLC3A1, PCDH19, P3H1, ZNF682, SCG5, LRRTM1, PASK, TOP2A, POLA1, ROM1, RAPH1, SERPINB1, KCNJ16, STK26, MAFF, SAMD15, BUB1, RRM1, MARK1, ADISSP, OPN3, PHF21B, HMCN1, NIPSNAP1, SLC22A4, IHH, SLC25A19, TMEM150C, QPRT, E2F7, RFC3, VRK1, FOXO1, SKA1, PROCR, GLI1, MSX1, CNTROB, ITGA9, PIP5K1B, MCM6, NLGN4X, CD38, RBMS3, ZRANB3, KLF3, TRIB3, HNMT, ESCO2, COL9A2, GRB14, BMP7, MXD3, PIWIL4, FBXO44, MAGED4B, VRK3, SLC30A4, KCNS2, RASGRP2, KCNQ1, CDC6, RNF217, CAPS2, VWA8, PWWP3B, TRADD, BLNK, CD3E, TRPV2, FOSL2, CP, OSGIN2, LAMA1, MICU1, COL9A3, FOXL2NB, IL33R, DUSP10, NCOA7, PSMB9, SERPINB8, DCN, GATA2, KBTBD6, PPP2R5A, CHCHD6, PRIM2, LEFTY1, SEPHS1, STAR, MTMR7, PROS1, CDCA5, VAMP8, ABHD14B, CGN, H4C14, H4C4, PLEKHG1, SLC18A2, GNAI1, FEN1, SNX20, PGR, BMP4, TMBIM1, PYGL, MYH10, FAM13A, NOS3, PPP1R14C, CTSW, LIN7B, ARHGEF39, NFE2L2, PSRC1, LACTB, ARMC3, USP43, ZFYVE21, MORC4, BARD1, TIMP1, ZNF334, IKZF1, RASL11B, SLC2A8, PRKCH, HNRNPA1, MEX3A, TEDC2, CENPE, PPP1R11, ETFRF1, SLC27A3, VANGL2, CHAF1B, VAV1, AHNAK2, LIG1, FAM169A, TP53INP2, ELP3, CRMP1, LMOD1, OLFM1, COL27A1, MLPH, FANCB, FGF12, CTBS, FYN, TIPE3, MYEF2, BTN3A1, TSPAN6, APOBEC3B, GRAMD1C, BUB1B, CSF1, PARP1, SASS6, KSR1, S100A14, DNAJC6, ZDHHC13, BRAT1, KDM2B, HTR2A, CNTN1, MCU, NRBF2, MPP7, HIPK3, CDH1, CORO6, POC1A, SFXN2, APOL3, FNBP1, ZFP14, STAT3, CKAP2L, KMO, CYB5R1, FRAS1, CDC25B, COLEC11, KIF27, ST6GAL2, TSC22D1, CRLF3, RBFOX1, H2AC7, ALDH3B1, FAM161A, KLRD1, POSTN, CACNA1D, IGF2, SLITRK6, DEGS1, KLHL31, DNAJC10, SH3YL1, NNAT, MCOLN2, SYTL5, TMEM117, ZNF367, STUM, CLHC1, NIPAL3, SLC35F5, SRD5A3, GASK1A, CALD1, TPT1, MTF1, CCNDBP1, NMU, PUDP, ACSL1, CPSF6, SDC3, GALNT13, SEMA3C, RANBP1, H2AC15, DPYSL3, ZNF695, LITAF, MCM4, BRIP1, APOL4, CKS2, ELOVL4, UBE2E3, ADCY3, LGALSL, LIMCH1, CD96, FGF2, POLR1F, PERP, ENO2, GLT8D2, PCGF5, VNN1, GCH1, RHPN2, MTHFR, PTPRR, GABRP, IQGAP3, NUSAP1, SPAG5, AMIGO2, ITGAM, POLA2, RHOQ, CALCRL, DAPK1, CBLN4, DLGAP5, SLC10A3, TCTA, RMI1, C11orf52, ANO4, WDR77, HJURP, ATAD2, GPR82, SLC12A8, NPAS3, GCA, CRACD, TBXAS1, PSTK, H2AZ2, ADAMTS15, EMID1, GLB1L2, SLC16A12, AURKA, WNT7A, NABP1, C1RL, MVP, KNSTRN, CHRDL1, GAS2, CRABP2, SH3BGRL3, RASSF5, SPRED1, DPP4, CERS2, SLC1A1, TVP23C-CDRT4, NEO1, MZT1, TUSC3, PAQR4, SDC4, PLCD3, TRAK2, CYS1, H3C1, INPP5D, ZGRF1, HMGB3, PYCR1, TMEM178A, MINDY2, FBXO32, PLK2, FNDC4, SETDB2, MAP3K5, RASSF2, CATSPERB, SLC10A6, SGMS1, CENPN, CENPA, MZT2A, AKAP13, FLI1, HMMR, CCDC171, DENND3, MAF, GLDC, S100A6, JUP, TPRKB, EME1, ITGAX, PIK3R6, TMEM37, VWA2, H2BC15, PRC1, SSX2IP, GDF15, ARHGDIB, ADAMTSL4, EOGT, FHDC1, ECM1, RIMS4, DKK1, MUC16, TCN1, TRNP1, CDCA2, H2BC3, ANP32E, SOD2, IRF2, RGL3, KCNJ8, COL7A1, GRIA3, CXADR, LURAP1L, SRGN, CTSA, CHAF1A, SASH3, BCL2L15, INCENP, AHNAK, IL15RA, SMC4, PGAP2, PYROXD1, NTRK2, MYO1E, MRPS2, ATOH8, PODXL2, CLDN4, PHGDH, ST6GALNAC3, CCNE2, SLC1A4, WFDC2, NOPCHAP1, DSC2, CERK, PCED1B, VCAM1, NDC80, PRXL2C, AADAT, TVP23C, GNE, SERPINA5, TMSB15A, MCM2, SGO1, SORBS1, ATP1B1, GLYATL2, RFC2, ZBTB16, CPE, FBLN2, HDGFL2, PTHLH, GZMB, GGH, SPHK1, DBNDD2, DLX6, FGD4, VWC2, EPHA4, PRODH, GRIA2, RIMKLB, TRPC4, MIS18BP1, PIMREG, BRI3, CENPI, ALYREF, KNL1, NFIL3, CLCF1, CKB, FLNB, SLC44A4, SPTBN2, DIO3, TMEM119, COL26A1, TARP, PRDM8, CCDC102A, PSMC3IP, CYB5R2, DENND4A, ARG2, RBP7, PID1, OCIAD2, CDH2, HSPE1, QSER1, EDN1, STAT6, RASSF10, RAB39B, B3GALT4, LFNG, C4B_2, KIF5A, NRXN1, SLC15A4, HMGB2, VAV3, PIK3IP1, SLC7A2, TTC39B, MEDAG, ZHX3, SLA, KIF23, H3C4, TYRO3, PLBD1, KIF26A, EDA2R, S100A11, CENPO, TXNIP, LRP5, YBX3, GABRB3, LRIG3, MTBP, MAP2, PNP, PIK3CG, SHISAL2A, BHLHE40, HLA-E, AGR2, KCNG1, MET, CBLN2, CKAP4, PKP2, FAM241A, RTKN2, KLHL22, MACC1, SMYD3, ATP1A2, SQLE, DDO, POC1B-GALNT4, SMYD2, CALHM2, ACAT2, RASSF6, TMEM45A, FOXL2, TCF4, CSRP2, LCP1, NHS, CAPZA2, ALDH1A3, CBLN1, LHFPL3, EFNA1, AZIN1, GGT6, CDH3, KLRC4, LMCD1, DLGAP1, C1orf116, CD58, PTCH1, ATP2C2, ID4, ELMO1, TESC, DNER, ANLN, INHBB, RAPGEF3, SLC30A1, PYROXD2, ZNF117, PER2, ARHGEF19, DBF4, ATAD5, ENPP1, ZNF704, ZDHHC7, ABCA6, MAGEF1, SEPTIN5, RNF157, BBOF1, CYP4V2, MYO15B, STXBP6, TENM3, RTN4, USP47, PISD, TMEM187, DDX52, PHTF2, PRKCQ, CEP85, IFFO2, CLIC1, KIAA0040, RINL, RACGAP1, ZNF726, CLEC11A, CLDN22, MCM5, EVC, LRRC4B, ADAMTS5, CEBPD, NPM1, SPC24, GALNT11, PARD6B, PAX8, CRISPLD1, SPP1, TICRR, PRKD1, ID2, CACNB2, MAGED4, DYNLL2, PAM, SCIN, H2AC17, COL17A1, ZAP70, KBTBD12, TNFAIP2, AASS, IGFBP7, NASP, APOBR, DCPH1, GRAMD2B, KIF11, TENM4, CAPN2, ZNF239, NMT2, PPA1, DDIT3, FILIP1, PPP1R36, MYB, ILF3, ZNF492, H2BC18, CXXC5, HEY2, XRCC3, H2BC17, TMEM132A, LRRN1, CBX1, PLEK2, LIF, IL1R1, ZFAND2A, ARSB, DNALI1, AJAP1, BEX3, MIGA1, PLAAT3, DGKE, SULT1C4, CYP11A1, RAB9A, GRAP, PCSK5, IL2RG, SNRPF, NUPR1, AEBP1, SELP, CPNE8, STC1, EPB41L3, SBNO2, ATP6V1B2, RECQL4, ZBTB10, E2F2, IRAK3, SETDB2-PHF11, CCNA1, PRNP, NOX4, GFOD1, IGDCC4, TGM2, RAD54L, FRAT2, HMGA2, DNA2, CRYBG1, C1S, CENPL, MMP26, MXRA5, TULP4, LOC728392, H2BC21, TWSG1, ECSCR, PMEPA1, NID1, ANXA4, SQOR, SH3D19, HOXA9, TMC5, ASF1B, CPEB4, ECI1, GAMT, IVNS1ABP, RAMP3, TPK1, B3GNT5, TRIM45, SPDEF, HIF1A, SH3RF2, ACKR2, TRAIP, THEM6, H1-3, GPSM2, TMEM45B, TCIRG1, HABP2, MYO3B, PSD4, TROAP, PPP1R3G, ISG20, NSD2, RAD51AP1, BMP6, CACNA1C, MMRN1, MZB1, TNFRSF1A, HYLS1, CCNB1IP1, H3C12, PTPRCAP, TUT4, RNF207, STON1, PLXNC1, FBXO8, ITM2A, PTK2B, GGCT, CDC25C, C1QTNF2, DHCR7, COTL1, ARMCX4, GALNT12, MRAP2, PACRG, IGFN1, UBE2S, PPP1R3B, CCDC85C, PRTG, STN1, TIMELESS, PVRIG
Column: Supplementary_Data2.xlsx-Sheet1-Supplementary_Table_Ⅲ_Differentially_expressed_mRNAs_with_1_5_fold_change_between_mid-secretory_phase_and_proliferative_phase_endometrium
Caption: which 1,042 (48.37%) were upregulated and 1,112 (51.63%) were downregulated in the mid-secretory endometrium (**Table SIII**)  Differentially expressed mRNAs with 1.5 fold change between mid-secretory phase and proliferative phase endometrium

Genes (20): AOX1, CXCL14, GPX3, DKK1, OLFM1, POSTN, CFD, RBP7, MMP26, DPP4, MMP11, C4BPA, SLC47A1, SERPINA5, EDN3, TCN1, PKHD1L1, PAEP, C2CD4A, SFRP4
Column: etm-21-06-10092.nxml--A_Upregulated_mRNAs
Caption: endometria. The top 10 up- and downregulated DE mRNAs and lncRNAs are indicated in **Tables II**  Top 10 differentially expressed upregulated and downregulated mRNAs with the highest fold changeSymbolPAEPCXCL14GPX3TCN1C2CD4ADPP4C4BPAAOX1CFDDKK1B, Downregulated mRNAsSFRP4MMP11MMP26RBP7EDN3OLFM1SERPINA5POSTNPKHD1L1SLC47A1

Genes (98): AFF2, NNMT, SOD2, HAL, NPAS3, MYOCD, CRYAB, CEBPD, TTK, OLFM1, NEK2, DNAJC6, CD55, MSX2, FBXO32, NDRG1, VNN1, HMMR, TCN1, AQP3, APOD, ERMN, EFNA1, NABP1, C2CD4B, VWDE, ADCY1, PHYHIPL, ANGPTL1, TMEM37, LMOD1, MAOA, C2CD4A, STAR, TIMP3, IDO1, SLC27A6, SCARA5, RHPN2, AOX1, LRATD2, GPR137C, C4BPA, TOP2A, SORCS1, IDO2, KIF23, ADCYAP1R1, EDN3, NFIL3, CCNB2, HAP1, IL15, IQGAP3, ESR1, RIMKLB, STC1, GBP2, PCDH10, HMGA2, IRX3, LMCD1, CRISPLD1, C1R, DEPDC1, SACK1D, MND1, SFRP4, CENPF, SKA3, BUB1B, GABARAPL1, GRAMD1C, HAND2, DLGAP5, SLC1A1, LAMA1, CDYL2, ADAMTS15, GALNT13, ROBO2, SLC15A1, ANXA4, TMEM45B, RBP7, PBK, PID1, CRISP3, BCL6, CXCL14, PLAAT3, NRCAM, DKK1, GALNT12, RTKN2, PLEKHG4B, CBLN1, ARG2
Column: Supplementary_Data4.xlsx-Sheet1-Supplementary_Table_Ⅵ_Commonly_expressed_mRNA_with_1_5_fold_change_between_mid-secretory_phase_and_proliferative_phase_endometrium
Caption: downregulated in the mid-secretory endometrium, were commonly identified in all four studies (Fig. 5A; **Table SVI**)  Commonly expressed mRNA with 1.5 fold change between mid-secretory phase and proliferative phase endometrium

Paper: PMC8097233
